Paper: PMC11954108
Gene lists read by software from the paper's tables and supplementary files (Rummagene). Names were converted to human gene symbols, whatever the organism studied; row order is not kept.

Column: BLOODA_ADV-2024-014698-mmc1.pdf-10-Unnamed_0
Genes (33): ABL1, ASXL1, ATRX, BCOR, BCORL1, BRAF, CALR, CBL, CBLB, CBLC, CDKN2A, CSF3R, CUX1, DNMT3A, ETV6, EZH2, FBXW7, GATA1, GATA2, GNAS, HRAS, IDH1, IDH2, IKZF1, JAK2, JAK3, KDM6A, KIT, KMT2A, KRAS, MPL, MYD88, NOTCH1

Column: BLOODA_ADV-2024-014698-mmc1.pdf-11-NPM1
Genes (18): NRAS, PDGFRA, PHF6, PTEN, PTPN11, RAD21, RUNX1, SETBP1, SF3B1, SMC1A, SMC3, SRSF2, STAG2, TET2, TP53, U2AF1, WT1, ZRSR2
